Gene lists read by software from the paper's tables and supplementary files (Rummagene). Names were converted to human gene symbols, whatever the organism studied; row order is not kept.

Genes (7): AHR, AHRR, ARNT2, BMAL1, NPAS4, SIM1, SIM2
Column: ijms-22-02868.nxml--Gene_Name
Caption: mutations are often located at or in close proximity to the residues undergoing PTMs (**Table 1**)  Summary of AHR, AHRR, SIM1/2, Hif-2α, NPAS4, ARNT2 and BMAL1 mutations, disorder scores, and PTM and LLPS analyses. Protein mutations (based on HuVarBase) are arranged in order. Disorder scores are determined by mean predicted intrinsic disorder score (PIDSmean). Ordered regions (PIDSmean ≤ 0.15), flexible (i.e., with 0.15 < PIDSmean ≤ 0.5), and disordered (PIDSmean ≥ 0.5) regions are indicated by blue, pink, and red colors, respectively. Closely located documented PTMs (PhosphoSitePlus, distance < 12aa) are listed. PTM sites coinciding with mutation sites are highlighted in yellow. Abbreviations: ac—acetylation, m—methylation, p—phosphorylation, sm—sumoylation, ub—ubiquitylation. Predicted LLPS is marked with ‘+’, ‘+local’ for local maxima of predicted LLPS and ‘++’ for global maximum. Residues predicted as disordered, with close mutation sites and LLPS positive score are highlighted in grayAHRGene NameAHRRSIM1SIM2Hif-2αNPAS4ARNT2BMAL1

Paper: PMC8001110
